Gene lists read by software from the paper's tables and supplementary files (Rummagene). Names were converted to human gene symbols, whatever the organism studied; row order is not kept.

Genes (1582): TAOK3 ANKRD28 ASAH1 NAGLU DOCK2 MMP14 FAH LGALS8 ALPK1 CCL4 CLEC2B FCGBP PIK3R5 CD200R1 GALNT6 LRRC8C TMEM273 ZNF319 RNASEK MTUS1 LILRA5 ACSL1 EDEM1 DPP4 AFTPH CREG1 OTUD1 ABCC3 TGFBRAP1 NINJ1 TRIO RNF13 DENND4C MINK1 SPI1 TFPT ASAP1 CASS4 PDE4B STX12 SEMA4D SP100 CD40 ZEB2 GPR35 STK10 IL10RB SMAP2 GRB2 CREM SLC38A7 RHOG GRAMD4 KIF13B PPP1R9B GIMAP8 CD28 SELENOO FCGR3A CALHM6 ETV6 TFEC ABI3 IL1RAP SLC15A2 TGFBR2 TGFBR1 CLCN7 LPAR6 USP38 GPR137B PIK3CD MARCHF2 ARHGAP26 ZZEF1 PSTPIP1 PLA2G15 WDR37 NBPF19 HIF1A ANTXR2 RNPEPL1 IL18 LYL1 RAPGEF6 FBXL17 NLRC4 DMXL2 RHOBTB2 VPS18 FYCO1 FERRY3 KMO NAGK KLHL21 ANKRD13D ARHGAP4 SGK1 SFT2D2 DUSP10 MLKL HEXB DGLUCY DPEP2 PRR5L VPS13C MAPRE2 PHAF1 ADCY4 CORO7 FPR3 DNM2 CCSAP TPCN2 ABCC4 GIMAP7 ZNF25 PDIK1L SMARCA2 GSR VPS8 MBNL3 ENTPD1 CST3 ARRB1 PPM1F CSK NRROS ATOSA SQOR HPSE SNRK AHR UBALD2 CTSD SPINK6 VMO1 IFI44 FGD3 TRIM22 TBXAS1 SLA NPC1 MVP FAM53B CLEC7A TAB3 VPS50 TXNIP OSM ST14 SUN2 PLB1 PLA2G4C CLUH CCDC170 HLA-DRA SLC16A10 GNGT2 MRTFA ABHD15 LAP3 IFNGR1 MOB3C CLEC5A ERAP1 SDSL PPARGC1B EOGT ITGB2 PLXDC2 SLC1A3 DHX58 DENND1C TIPE3 LNPEP CTSA TSPAN33 TP53INP2 KCNK13 TMEM170B MITF LILRB4 FKBP15 MR1 RGS19 FAM13B PYCARD BCL2L1 PLXNC1 RGS10 TNFSF12 HLA-DMA UEVLD CSF2RA FAM20C CYRIA TCIRG1 EPB41L3 TGOLN2 MPEG1 CD84 RIPOR1 TBC1D30 FNDC10 CPVL RUNX1 CYB561A3 PTPRJ GLS CDCP1 TEX2 MSR1 DTX3L NIPAL2 ZHX3 TMEM37 STK40 PTPRC ZBTB34 SLC48A1 OAS2 PDGFB IRAK3 BLVRB SLFN5 HAVCR2 UNC93B1 ALDH3B1 TESC GALC WASHC4 TDRD7 ADCK2 SORT1 ITGAM GAB2 YPEL4 PARP12 EVI2B CTNS PER3 CCDC69 AMY2B CHN2 FGD4 ACER3 OGFRL1 AMPD3 TFRC CYBRD1 JAML VCPIP1 LGALS3 PLA2G4A ITSN1 MS4A6A SCAMP5 VEGFB TRIM8 GNA13 TAPBPL OTULINL LILRB2 GAB3 IRF8 BCL3 SRGN TREM2 IFI6 NCOA3 LHFPL2 PI4KA RREB1 ATP8B4 AKAP6 TNF NPL EVL CCL2 IFFO1 LFNG ATP9A CD163L1 GRK2 ORAI1 GM2A KLF9 SLAMF7 PTK2B FEM1C EPAS1 RAB3IL1 ST3GAL1 IGFLR1 CHST15 TGFBI IQGAP1 PIGN AKNA TAL1 SLC9A6 PSPN FAM120A PLEKHA2 FGL2 ZNF710 RALGDS GIMAP4 P2RY11 CAT NLK PHETA1 ANKRD44 NOXA1 KAT2B SLC39A11 ACTR2 SERPINB8 DOP1B PMFBP1 PPFIBP2 TMC8 NR3C1 CAB39 ALOX5 CXCL3 TRPV4 A2M MRO PIP5K1C TTYH3 PDK4 CXCL8 IL10RA PTPN18 DDX60L NECTIN4 IGSF6 ARHGAP27 ANGEL1 HCST AGPAT3 RASSF2 FOXN2 ARHGAP18 CRYBB1 KIAA0930 TMEM26 PLEKHM2 ITGA4 BATF RARRES1 MOB1A LTB SFMBT2 APBA1 S100A8 ATP10D SLC25A53 TEC GABRA3 SAA1 PIK3C2B TXLNB WAS HCLS1 MT-ND4L MADD CEBPA BRI3 HERC6 FAM177B PARP4 TNS3 SLC9A9 MS4A4A RCBTB2 HECA RP2 S1PR1 S100A4 CASP4 RGL1 CD33 SLFN11 ST8SIA4 SGPP1 CD93 KLF13 OMG ME1 MFSD12 C3 ARHGEF6 GIMAP1 PTPRO PPP1R18 ACOT11 PCSK6 CLCN4 FAM91A1 AOAH PIK3R1 PEAK1 UAP1L1 IFITM10 TRADD SYNE1 ZGLP1 ADPRH PRAG1 PTPN22 SAMSN1 AKAP11 FAM168A NCF1 UBASH3B CD1C ZFP36 DENND6A FABP3 PGPEP1 OLFML2B CD59 LTB4R EYA2 ATP1B1 SP110 SLC16A7 SIGLEC9 ZC3H12C FCMR MAP3K1 CIPC CORO1A MAST3 RELCH APOL6 FES TRIM21 GPNMB FOLR2 LAT2 MYO1F DOK2 GPD2 RASA1 DEF6 CD163 LTC4S SSH2 CIMAP1B UCP2 EME2 EMP1 WWP2 EXOC8 SMCR8 ADA2 PLXNA1 IL2RA SLC6A6 FCGRT DDX60 RASGRP4 CXCL1 HLA-DPA1 TBC1D12 SAMHD1 JAK2 TLR4 ST3GAL5 TM4SF19 TLR7 LRP1 ZNF704 ADAP2 CYBB EXOC6 C1QC ALOX5AP GBA1 MOB3B MNMIP1 ATG7 ARHGAP9 MKNK1 SETDB2 DENND1A LGI2 NFKB1 CSF1R LDLRAD4 IPCEF1 DAPL1 CYTH1 PRNP MEF2D VDR IKZF1 P2RY13 RFFL PPM1M SLC41A2 ANXA4 SLC2A13 TBC1D9 COLGALT1 LGALS9 SUFU HIP1 CARD19 SYNE3 NCKAP5 PYGL GIMAP5 ABCG2 SLC30A4 EFHD2 DPP9 PRKCD RUNX3 TET3 IL16 EHD4 DENND4B C3AR1 VPS39 CHCHD10 C5AR2 SULT1C2 IER3 RRAGD DOK3 PSAP SLC43A3 SH3PXD2A NCOA7 ZNRF2 POPDC1 SGPL1 LYNX1 ARHGAP6 FMNL1 GCLC GLIPR1 ACSL4 PDE4DIP DENND11 PRSS36 PHC2 CELF2 LRRC25 TMEM255B TNFAIP2 CMKLR1 ST18 CHI3L1 RIMS3 DCSTAMP SLC46A1 CCL13 RGS12 RAPH1 TBC1D14 PPTC7 GPRIN3 IGF1 REPS2 ZFHX3 ARMH3 RGCC APBB3 KLHL18 SH3TC1 CACNA2D3 ASIC1 GPAT3 SEPSECS ZMYM6 GNG2 GLRX PIK3IP1 PKN1 DOCK10 IFIT1 CYB561D1 FGR NINJ2 INPP4B ADAP1 ATP13A3 SIRPB1 MT-ATP8 MAP3K5 ARHGEF11 BICRAL TBC1D4 IRF7 TATDN2 KCTD7 COLEC12 ARL4C MXD1 SCN9A SDC3 ZBTB4 CARD9 NUPR1 CCNYL1 DENND2D CSGALNACT2 SYTL3 ZBTB7A SYNJ1 SH2B3 TRPM2 HERC1 RPS6KA1 ARSD TOR4A LITAF PSMB9 UQCC5 ZNF646 CPM USP53 ZSWIM6 IER5L SKAP2 CENPB HS2ST1 TRPS1 GSDMA TMEM158 CYLD EMILIN2 GAS2L3 SULT1A1 TIMP2 AP1AR RAP2A BACH1 SLC43A2 TLE6 ST3GAL6 MYO1E IQSEC1 PHACTR1 TNK2 SLC8A1 CPT1A CD82 ATRN PLCL2 PLAU NCEH1 CXCL2 KCNN4 TMEM117 CPQ SGK3 MGST2 CD302 BHLHE40 TANGO2 KBTBD8 MAPKAPK2 OSGIN1 TLR8 BTK IRF2BP2 CYTH4 TNFSF13B TRIM14 LCP1 IL4R ABCA1 CD47 GIMAP6 LGALS1 GPR85 CTSZ RAC2 PPIP5K2 VSIG4 M6PR FGL1 SMIM29 PTPRE ABTB1 ITGB5 OCRL PPARD TFEB PARP14 NAT1 MPC1 PRKACA ARID5A TMBIM1 SNX11 SHTN1 LRRK2 SLC11A2 MYO9B STX11 CYP4V2 C3orf62 AP1B1 PCNX3 MX1 TPCN1 TASL NCF2 SPRED1 RASAL3 SIGLEC15 SASH1 PTAFR PCGF5 GNPTAB SLC1A4 SNX20 GPBAR1 BRI3BP ARSB HEATR5B NFAM1 KYNU ITGAV RAB29 PILRA TMIGD3 C1orf162 RETN WDR47 PLEKHB2 MAN1C1 AIF1 PECAM1 LST1 SUSD1 PLCB2 EGR2 RAB42 STS FGD5 CD81 DDIT4L GPR183 PLEKHO2 HPGDS PLEK RUMY1 ASPNAT ACE LILRB3 CCL8 RPS6KA3 BCL2 PRDM1 UBA7 IL7R MARCHF1 SCARB2 HEXA PDE1B TAPBP CXCL16 CLEC4A AAK1 HSPA6 PLD1 CD53 SIRPB2 TNFRSF11A IFIT2 TMEM62 IL18BP RIPK3 ADCY7 GRK3 NRIP3 SNX19 COLGALT2 MPP1 TMEM176A WDR81 MBD2 PFKFB3 PLBD2 MNDA NFATC2 CCL3 WWP1 SASH3 ARPC1B NDST1 CLTC KDM1B PAG1 ZNF316 RASSF5 TIFA LMBRD2 ABHD12 ICAM1 PSD4 ATP6AP1 GASK1B SNCA RAB8B CYP1B1 HLA-DMB MOB3A G0S2 SOWAHD MEF2C MAML2 MAN2B2 ZMAT3 PLCL1 SLC23A2 RASAL1 FUCA1 HLA-DRB1 WDFY3 MFSD2A S100B MS4A7 ZNF703 RCAN1 CKLF PREX1 VSIR LGMN IFIT3 MILR1 GAS6 CISD3 HSD17B14 SCARF1 GAK PMP22 MMP12 FFAR4 RTN1 TK2 IQGAP2 LYN CPEB2 CPEB3 RAPGEF1 RBM47 ABCC10 CD300C CPED1 CCRL2 BLNK CACNA2D4 ABLIM3 NOP9 NLRP3 SNTB1 RFTN1 FXYD2 TECPR1 OSTM1 DPYD ZNFX1 EHBP1L1 CD300LF CASP10 SLC17A5 LILRA6 HERC3 SBNO2 CEMIP2 VAV3 MROH1 ABCB10 IFIH1 SH3BP2 PI4K2A MBP CTSL RYR1 RHOQ LAIR1 CLCN6 OSBPL3 EDEM3 ATP6V0D1 TYMP GSAP C2CD5 CUL9 PIK3CG SLC22A15 NCKAP1L ZBTB7B INAFM2 TRPV2 SLC7A8 MSN ZNF438 SVIP P2RY6 ATXN1 CD1A GATM SLC31A2 SEMA4A GPR155 HERC5 TFCP2L1 MTMR10 SLC2A9 CSF2RB DOCK4 IL21R LRMDA LCP2 PTGER4 CYSLTR1 NDST2 ADTRP CGAS ABR CABLES1 TRIM25 PKD2L1 CD74 ACSS1 OSCAR MGLL FAR1 RNF130 PPARG TBC1D2 GPX1 SLC15A4 RUBCNL WIPF1 MARCO SCML1 MAPK13 CELA1 TDP2 TRAK2 LTBP2 GBE1 CARD6 TMEM71 C2CD3 IRF2 CBFA2T3 FCHO2 CD68 AP5Z1 WDFY4 MFSD1 EFR3A ICOSLG ENGASE CEBPB RELB SIGLEC7 CD300A DOCK8 SLC9A7 ENG MANEA WDR91 FCER1G SIGLEC14 ATOH8 MMD SIK2 MEGF9 RAB31 OSBPL11 SLC11A1 RBL1 PYHIN1 ELF1 RRAGC IKBKE MAN2B1 FCGR2B MGAT4A INPP5D TMEM236 VPS9D1 CD180 NPM2 SLC7A7 TRAF3 MYO5A SLC67A1 SLC30A1 SERPINA1 STAB1 TIPE2 IFI30 TADA2B IL13RA1 ZFYVE28 ERCC6 TAGAP RNASE2 ZDHHC5 FCGR1A CLIP4 GSN ABCC1 ATF5 MFNG DNAJC5 PALD1 LRRC4 IRAG2 CALHM2 ITGAX ADAM9 ACP5 F13A1 EEF2K TSHZ1 WDR7 KLHL6 CPPED1 SOAT1 IL17RA EBI3 ARHGAP31 GMIP THBD TAP2 CD4 OAS1 MTMR3 HLA-B DISC1 GPR132 SLC12A5 CTSC SH3RF3 PCDH12 ATP2A2 LMO2 METRNL SLC8B1 STAT2 SFXN3 ELF4 IL6R CREBRF LRP3 PIK3CB SLAMF8 FECH LPXN SIRPA ARPIN TLR6 GIMAP2 SERPINI1 B3GALT4 AP2A2 LY6G5C FRMD4B CLEC12A GNPDA1 ARRB2 RRM2B MAF ARHGAP30 LRRK1 CSF1 MANBA POU2F2 SCIMP APBB1IP SLC12A6 LILRB5 CTSS BMAL1 EPS8 SLC9A8 PNPO CD83 B3GNT2 NRIP1 NAIP CR1 SDS MCOLN1 NIBAN1 SH3KBP1 TNFRSF14 SEC14L1 ARHGAP45 LSP1 SLC35F6 RNASE1 RUBCN FGD2 SLC28A3 GNA15 IFNAR1 SGSH CFH GRN KCNE3 ATP6V1B2 HFE APOC2 MCTP1 LRRC39 BHLHE41 RNF144B SLC25A30 SLC15A3 DAZAP2 RNF213 KIF21B NAGA RNF149 CYTIP PLXNB2 ATP6V1A TACC1 NPTN DNAAF9 TNFAIP8 STARD8 ENPP2 LASP1 RASGRP3 MTMR6 C2 RNF19B MERTK SNCG CH25H MMP9 RAB20 PDGFC SAMTOR LTBR HK3 WDR44 BMF RGS18 STAT5A PLXND1 CHST13 TPP1 TTL BTBD6 RAP2B MAP3K7CL LIN54 SPOCD1 MAN2A2 SLC45A4 DENND4A DNAJC13 LAMP2 TEP1 FPR1 COXFA4L3 APH1B PTGS1 NISCH CARD16 SAMD9 PADI2 RHOU ACSL5 NCF4 FCHSD2 TNRC18 SELENOP NIBAN2 IKBKB PAFAH2 CTSK PLEC TMEM150B SLC25A19 SNX30 SAT1 NCOA2 LPCAT2 SLC38A12 MX2 ZBTB40 FURIN ATP6AP2 NOTCH1 ADAM28 TP53INP1 ABHD3 LYST CMIP SH3PXD2B SIGLEC10 PTCRA ZSWIM8 DYSF TMEM86A RNASEL CD80 ADAMTSL4 RIN3 ARL8B GPR84 CD86 DUSP3 ITGAL DOCK11 C1QA MAOA APOBR PVALB LIMS1 IFI16 BIRC7 NEU3 ELL2 HCFC2 DAPK1 ARHGAP22 DTX1 CTSO TTC7A SCARB1 FYB1 SIGLEC1 CMPK2 SP140L ST6GAL1 PARVG ITPR2 ITPRIPL2 ATP7A LYSET STAC3 MMP19 ARAP1 AQP9 TLR2 STX4 CUEDC1 LPAR5 PTPN6 DOK1 GAS7 FERMT3 TBC1D2B TIFAB NMNAT1 ANKH MRC1 DIP2B CD99L2 FCGR2A HSD3B7 SELPLG RIN2 C16orf89 B3GNT5 BLTP3A OSTF1 C2CD2L CCR1 NEK7 ARHGDIB CCL5 TMEM176B CD58 DAPP1 PHF2 KCNJ5 MAFB LPL GIT2 SSH1 EPG5 TMOD2 HLA-E FAM78A COTL1 SLC38A6 SLC37A2 DTNA BMP2K SIDT1 CPNE8 PRKCA CPEB4 ARHGEF10L FAM111A CD14 IL4I1 MOB1B CHIT1 IRAK1 ADAMDEC1 TMEM268 LYZ TM6SF1 AGO4 MGAT5 ABCC5 ITM2B ASCL2 S100A9 ECM1 ADRB2 FMNL3 TNFSF15 TLR5 TET2 AHRR RILPL2 TICAM1 SGMS1 RB1 TYROBP SUCNR1 VAMP8 DENND3 MYCBP2 NRP1 AGAP3 IFI35 CD48 LIG4 LY96 SUSD6 MAP3K3 DAGLA HHEX HPCAL1 HMOX1 TRIM47 RXRA HCK NFIC HBEGF SGTB BCL2A1 SLC49A3 ZNF641 PGBD5 ITPRID2 CAPG SLC25A20 ARAP2 ANPEP NMI FAS NBL1 SLC12A7 ZDHHC14 MTM1 LIPA SLCO2B1 SRGAP3 SDCBP MYD88 FMN1 P2RY8 SYNGR2 DRAM1 XAF1 PIK3R6 RENBP VAV1 GK TMEM87B SNX18 TMEM144 ENPP4 MICAL2 GMFG GSDME SLC27A1 ASIP AREL1 ZBTB7C C5AR1 RHBDF2 VASH1 TNNI2 ZNF780B CASP1 SOD2 CD36 P2RX4 NABP1 IGF2R SCN1B CIROZ BEST1 CASP8 DYNLT5 NRN1 CCDC93 TMEM63B KLRC4 SNX29 ZFYVE26 SYK PARP10 ARRDC2 SWAP70 CALML4 DUSP7 HIVEP3 GRIN3A BAHD1 ZBED3 TMEM106A ARHGAP25 GOLGA7B PLCG2 CSTB GPR82 KCTD12 MMRN2 SLC36A1 EEIG2 TRIM38 IPMK GNS DPP7 CYFIP1 MTHFR OTOA BCL6 FBXO41 EEPD1 STARD13 PRAM1 FNIP2 HSF4 CTSB THEMIS2 IL1RN PIK3AP1 MLLT6 TNFRSF1B SLC18B1 ABCB4 UGCG HEATR3 FLI1 TMEM121B GPR65 HRH1 BIN2 EFCAB14 HLA-DRB5 ATP6V0A1 LY86 KCNQ1 PDE8A LACC1 CRYL1 ADORA3 PTBP3 TMEM65 PARP8 PARP9 RPS6KA4 PLEKHM1 SLC25A40 IL22RA2 PLAUR PXDC1 OAS3 NCOA4 DIP2A ARL11 STX7 EVI2A TENT2 ATP6V1C1 LAPTM5 RAB32 ETV5 SCPEP1 GPD1L RAB7B MIA2 GPR34 SIPA1L3 SAMD9L ATP6V0D2 SLC28A1 SNX10 WDR26 CDKN1A C1QB SIT1 MTSS1 NAAA IL10 GPR141 GOLIM4 ADGRE2 GPR68 FRMD4A ZC3H12D STK32B KCNAB2 RELT PLA2G7 RASSF4 HNMT CAMK1 ZNF267 DAB2 IRF5 ARRDC4 TCEAL1 MBNL1 TSPAN15 CNRIP1 CD44 TREM1 TMEM164 HS3ST2 CCR5 ZCCHC2 TRAF3IP3 KLF16 GNAI2 ABHD2 MYO7A LIMD1 ZNF385A ZMIZ2 CD209 SEMA6B PRKCB TBX18 TLR1 MARCHF9 SNX8 SAMD4A EPS15 N4BP1 ZDHHC21 USP6 P2RX7 PDE4A CDKN2C ATP9B QKI SPP1 UNC13D STK4 IL1B E2F2 HIPK3 CTSH IER5 RAP1A ERMP1 AMDHD2 MAFK CC2D1B KLHL2 RNASE6 PFKFB2
Column: EMS151900-supplement-Extended_Data_Figure_5_Source_Data.xlsx-MLC_D38_DEG-Logfold_change_threshold_1_0_1

Genes (38): NR1I2 ATF5 NFIC NR1D2 PARP10 NFIX NR1H4 RORA ARID5A NR1D1 NFIB PPARG ESR1 RORC BMAL1 ABTB2 HLX NFIA RARA PROX1 L3MBTL4 PARP12 SIRT5 NR1H2 STAT5A CRIP2 AR TBX15 ATOH8 MAFB PAX8 HLF CUX2 MAOA PPARA NR5A2 CRY1 KAT2B
Column: EMS151900-supplement-Extended_Data_Figure_6_Source_Data.xlsx-Source_data-Extended_Data_Fig_6a_b

Genes (10): SAA2 ALB NFIA CES2 LRP1 SAA1 NR1H4 NFIX AOX1 AFP
Column: EMS151900-supplement-Extended_Data_Figure_7_Source_Data.xlsx-Source_data-Extended_Data_Fig_7a

Genes (879): TGFBR3 FBLN1 CCDC186 CBFB RNF168 GASK1A EPHB6 TMT1B WIPI1 MCFD2 CYBRD1 CES2 CRTAP FRYL CD2AP CFB KIF5C THSD4 MALL TMC5 MT2A PLEKHO1 PTGFRN DYSF MAT2A OCIAD2 PLEKHG3 SYTL2 CLU ZBTB16 TNFRSF10B GSDME GSDMB LNPEP TFCP2L1 ITGA6 LOX ATN1 CSNK1A1 NCOR2 CD164 GPC1 SFXN3 TLCD2 FOXO3 GYPC YPEL3 MMP23B BCL10 NPDC1 RASL12 CDA ASAP2 PODXL ZFP36 MAST4 WBP2 CREB3L1 PNRC1 GPR87 RETSAT QSOX1 PXN GBE1 UQCC1 ZG16B TENT5B RBFOX2 HIPK3 GFPT2 YWHAH HSPB1 FAM135A PITX1 PFKFB2 OXR1 AZIN1 MFAP2 LIMS2 NFKBIA H2AC6 TAX1BP3 DDAH1 ERO1A TJP1 NATD1 UGCG CTBP2 PINK1 GCLM ACSS2 C1R SAA4 SFRP1 SCARF2 H1-0 CEP250 BMP1 RNF145 REEP3 GNAI1 CD82 TMEM134 CCDC6 MT1X EPHB2 PDZK1IP1 NFIC BHLHE40 CARHSP1 IGFL2 HSPB8 CRACR2B WASF2 EFEMP2 ARL8B LRP1 TMEM245 SEL1L3 RUNX1 TJP2 TACSTD2 MBOAT2 SPOCK1 AHNAK2 HSD17B2 HP PMEPA1 IRF2BPL SCAMP1 PGRMC1 CHST11 PPARG KCNK6 SHISA9 TES KRT8 SACS DLL1 AHNAK DUSP5 CD46 C3 ARSA ZSWIM4 COL4A2 ACLY RBMS3 LAMC2 DNAJC6 UHMK1 CA12 KCTD1 GOT2 TMPRSS2 JOSD2 ANXA11 ITGA2 HSPA1A TNC FKBP5 IGFBP4 TNIP1 ARPP19 DCLK1 VGLL3 SP1 LGALS8 MCUB DAB2IP LIPA GPC4 ANO6 ATP13A2 INSIG1 FXYD5 CD63 SLC9A7 SLMAP CLDN4 BACE2 GRHL1 ITPKC C6orf15 PAM PRAG1 HIF1A AGRN TNFAIP1 ACSL3 CLCF1 ADAM15 SYCE1L S100A2 PTH1R NUFIP2 C1QTNF1 FGF13 NABP1 FYCO1 SLPI ARID5B GPX3 SLC16A1 IDI1 CAMK2N1 GALNT1 ALPL FBXL20 PRSS8 FHOD1 RAB3B ERBB3 ECM1 SLC38A2 TMEM140 MPRIP FADS2 AHDC1 UBE2H RFTN1 GABRE RHOV MAGI1 DVL2 SPSB1 AMOTL1 CITED4 PLLP SCD5 AOX1 NFE2L3 CCND3 PHLDA2 CPD JUNB EDN1 PLCD1 MCL1 ADAMTSL4 LPIN1 HYCC1 PALLD MGST1 SESTD1 SLC45A4 WDR44 CHIC2 HES2 CDC42EP4 BASP1 DSG2 NNMT CNPPD1 RAB3IP ALB ZNF385D ZSWIM6 GSK3B SBSPON TC2N N4BP2L2 COL4A1 ZBTB38 RNF24 UBE2B ITGA7 ESYT1 SRPX GBP3 MT1E PTPRU PTPRS SYNE2 RALBP1 ACTN1 PLEKHF1 VPS13D SDF4 ARSJ MAPRE3 CCND1 FGF2 CCDC71L APOBEC3C PHC2 RHOB HDAC7 ANGPTL4 SRGAP2C ADAM8 OSBPL3 PLSCR1 RNF19B ANKRD1 KLHL24 IQGAP1 RNF115 SH3BGRL3 STXBP1 CDH1 ID3 SLC39A14 ELK3 MN1 CIMAP1B FAM20C PRR15L SHMT1 CDKN1C CD9 ZFC3H1 LDLRAD3 TPM2 TIMP1 PCMTD1 VMP1 MMP14 TM4SF1 LRRC8A PDLIM4 COL12A1 TNFRSF1B PCDH1 ITGB4 IGSF23 WFDC2 CD81 EPB41L4B RPS6KA2 NFIX TPBG PAQR4 UBASH3B SIRPA NEK7 RBMS1 RAB11FIP1 ABCC3 PADI2 C19orf33 PARP4 NT5C2 SOX9 ATOH8 SESN3 OSBPL1A RRAD MINK1 EEIG1 MXRA8 ZFP36L1 VANGL1 LRP11 RALB LITAF ITGA5 TMEM43 RHOQ KLF13 PTPN14 TRNP1 ITPR3 H1-2 RIPK2 ARL6IP5 IER3 TMEM54 DIXDC1 SDC3 IGSF8 MYO6 SLC66A2 PLEKHH3 KRT7 GNG12 CACNG4 MEF2D DHCR24 SLC4A4 IL1R1 PLXNB2 VIM IRAK2 HEBP2 DHX40 STXBP6 MMP24OS UBALD2 CELA3A CSTB DOCK5 DUSP1 ARHGEF12 HSPA1B SAA2 TMEM158 SAA1 EFNA1 PLEKHA6 INAVA ABLIM2 MPZL2 MT-ND3 RRM2B NOTCH2 MBNL1 TRIM38 DCTN1 CLMB SDCBP SDC1 RPA1 FNBP1 KATNAL1 MAP2 FKBP1A CORO2B LIMA1 DDR1 BMAL1 WSB1 COL23A1 CLIC4 SMTN RNF144B UBA6 ARHGAP45 DYNC1I1 ITGB8 MGP CISH EGLN3 ARHGAP28 SLC34A2 DAB2 MYO5B PPFIA1 CD47 SEC14L2 LAMB3 RUSC2 LTBP2 ATP2B4 NOTCH3 CAST DPYSL2 SLC35G2 SLC30A1 CAPN1 MAP3K14 LAMP2 CTSB PCYOX1 TPM1 TNXB EOGT FST MAPK3 CEBPB TUBA4A ANKRD9 LMO7 ABI1 AFAP1L1 LIPH INSIG2 TOB1 CAPRIN1 ITGB1 GPRC5A YWHAZ CHST3 ATOSA IFITM3 CNN3 SVIL PDP1 GPRC5B YPEL2 TNRC6B RASA1 HNRNPAB GGT7 CYTH3 ALKAL2 PLEC ANXA1 CCND2 NIBAN2 DNAJB5 PLK2 DDAH2 TAB2 NFAT5 NPTX2 ST3GAL6 MYH14 LDAF1 TP53I11 DTNA BNIP3L LIMCH1 MIMS2 RC3H1 ITGB5 APLP2 CTNNAL1 SSH1 ECHDC2 FAS THBS1 GALNT2 GLUL CPED1 RRBP1 SLC26A2 VSIR DAAM1 ANKIB1 CDKN2A MICAL3 MET DPP9 CPA4 GGT5 STAG2 CLIP4 OSMR RAB31 GATA3 SMPDL3B FADS3 HSD17B12 NUPR1 ZFYVE21 PDGFC PLAUR MT1F B3GNT2 FEM1C PROCR IRS2 GMPR NET1 PDE8B NYNRIN PTTG1IP USP12 LURAP1L C1S FBXO2 YOD1 SKAP2 RNF157 ACAT2 LMNA ABHD2 KIT IFFO2 DLAT S100A11 SYPL1 PPARD SOCS3 NUP188 AQP3 SRGAP2B VPS13A TAPBP CXADR ZHX3 DIAPH1 CLSTN1 DSEL PHLDB2 MGLL S100A10 ARMC9 SOD2 TMBIM6 OAF DHRS1 PLCXD3 CEPT1 DOCK9 MRAS BEND7 SGMS2 S100A6 VDR CPNE8 GTF2I SLC35F2 ATP13A3 AKR1B1 NUMBL SNX18 SGCB SERINC1 MAOA SPINT2 ARF6 NFE2L1 PKIB SYNPO PEA15 AFDN MAP4K4 TRADD TIPE3 CALM2 RRAS2 LRFN4 SOCS2 QPCT NHSL3 MAL2 TUG1 CSF1 TGFBR2 EHBP1L1 LAYN PHACTR2 GALNT3 CREG1 CD44 CRYBG2 ENDOD1 ACTN4 AEBP1 PPP1R18 FOXJ2 PPP1R14A NFIB C1orf21 RGCC CHI3L1 TGFB2 RRAS VSTM2L AXL DLGAP4 CCNL1 EPS15 PLAU SH3PXD2B CREB5 LMTK3 FOSL2 VCL BCL6 PITPNM1 TMEM165 RHBDF2 BGN SNX33 HSPA12A CTNNB1 CAV2 G0S2 TNS1 IGF2BP2 ITGAV MYO1E TTC14 SOD3 PPL TPD52L1 HEG1 BICC1 NID2 H6PD KCNK12 B4GALT5 DIAPH2 TSC22D1 ICAM1 CLSTN3 CYP4B1 YAF2 MYO1B RARRES2 CD59 GPD1L PPP3CA ERBIN EMP1 ACSF2 ARL6IP1 BAG3 CRYAB LGMN PLOD1 EFEMP1 TLCD5 RAB5B EFS NHERF1 MELTF MMP24 CALCOCO1 MLXIP COL6A1 SPARC CTNND1 ARL4D BIRC3 EPN2 ASAP3 CFLAR MAFB HIPK2 RASSF2 PXYLP1 GRN ENTPD2 APOL2 MVP RND3 AKT3 A4GALT PTS ABLIM3 PIK3CB PPP1CB TSPAN5 DSP SORT1 IFNGR1 ALDH1B1 P3H2 ABLIM1 FBXO3 PLOD2 NPR1 CARD19 GABARAPL1 CDK18 RORA TRPM4 TIMP2 AZGP1 GFOD1 CYB5R1 CSNK1G1 PHKG2 SQOR MSMO1 CALD1 FLRT3 CAV1 CD24 OTULIN PIM1 ETS1 EEA1 IER5 ITGA3 STRN IRF2BP2 TEAD1 PARD6B CCN2 S1PR3 EFNB1 MUC1 LEPR TRIM47 ARHGAP44 ST14 CAVIN1 CDKN1A C12orf75 PLAGL1 MAP2K3 KLF10 SERPING1 PSORS1C1 SVEP1 CCN1 SLFN5 AFAP1 DST DMKN LDLR TMEM217 MAP1S CYTH2 CREBRF C1orf198 TBC1D15 TRIB2 LIPG LPP SRGAP2 FABP3 CDH3 PPM1J RAMP1 OGA COL6A2 KCNK15 MACF1 FSTL1 MAP3K13 ADAM9 SCNN1A EGFR CTSD HSD3B1 GAS6 EPB41L4A DBNDD1 TLN2 PNPLA8 SLC9A1 IRF6 MPZL3 NBL1 ATP6V1C2 MFSD1 MAP7D1 TMEM98 SLIT3 PXDC1 PLP2 TAGLN RBP5 NEXN MXI1 MXD1 TSTD1 MAP2K1 KIF22 FLNC ELL2 UGP2 ITSN2 SBSN FGD6 NDRG1 KRT19 EFCAB14 ZNF532 MPZL1 EHD2 NAMPT PER1 MYH9 DNAJB6 GLIPR2 MSN FAM43A FNDC4 APP ARHGAP29 ATP2C1 SHROOM3 MAP4 UBE2Z PPP1R13L CDCP1 FDPS TGM2 CCL2 OCLN FRMD6 TYMP PROS1 NUCB2 SDC4 FBLN5 BCL2L1 C11orf96 HPD PREPL ELOVL6 FGFR1
Column: EMS151900-supplement-Extended_Data_Figure_7_Source_Data.xlsx-D23_NFIX-Logfold_change_threshold_1_0_1

Genes (162): ABLIM2 FGG S1PR3 CIAO2B ALPL CCND3 AKR1C2 C1S SAA1 TMT1A DEFB1 FGA NOXO1 CA9 LEAP2 DYSF CTSD RAB26 SLC4A4 CA12 DBNDD1 TMC5 SLC22A7 FAS CES2 MGST1 NAMPT AQP3 PAQR4 PDE8B ZBTB16 CDA ALDH1B1 BACE2 GPR37 TMT1B HPD SAA2 KRT17 G0S2 TMEM217 PLCXD3 CRYAB CLU PTH1R LRRC2 MAFB RRAD IGFBP5 SOD2 NR1H4 CDKN1A CISD3 PHLDA2 CYP21A2 CDCP1 AZGP1 ALB CTNNAL1 PKIB HP FAM43A CCND1 NPR1 NAGS TM4SF1 PRR15L KLHL29 GHR OCIAD2 SLC2A14 PIPOX ACACB KHK LYSMD2 SAA4 MSRB3 MT1X VDR SLCO4A1 CCN1 NNMT PLIN5 RAB24 STC2 RARRES2 ARSJ CYBRD1 FADS3 GYPC RAMP1 HSPB6 GMPR AKR1C1 AGR2 ALDOB TRIM47 ECHDC3 PPM1J NID2 FABP3 AKR1B1 TPM2 C4BPB ARHGAP28 C8G BGN MKNK2 B3GNT3 ITIH3 WFDC2 FGL1 ITGA7 C1R C8A MSN CCL2 SHMT1 FABP1 MT2A SLPI CD59 DLL1 TDO2 ITLN1 DDT SLC66A2 CD44 OLAH RBP4 KRT19 DYNC1I1 HYAL1 LEPR EPHB6 FOLR1 ZG16B PLA2G2A MYO7A ANKDD1A IDH2 PGC GDNF ABCC3 IGSF23 SLC51A COL12A1 RGCC KRT7 HAO2 FBXO2 SBSPON RNF144B NUPR1 TUBA4A RBP5 XAGE2 AOX1 CHST2 SYNPO ADAM15 ROM1
Column: EMS151900-supplement-Extended_Data_Figure_7_Source_Data.xlsx-D23_NFIA-Logfold_change_threshold_1_0_1

Genes (5): RPS29 RPS27 TMSB4X TMSB10 SAT1
Column: EMS151900-supplement-Extended_Data_Figure_7_Source_Data.xlsx-D23_CAR-Logfold_change_threshold_1_0

Genes (327): ANXA1 MT1G CAPN2 SULT1C2 CD3G SERF2 CYP2A7 PLCG2 RTL8C SOX4 SPARC AKR1C3 TGFB2 IFFO2 NECTIN2 LEMD1 SERPINE2 COL4A1 SPTSSA F11R SMS SHROOM1 FN1 C12orf75 MIF MOCS1 GSN IGFBP5 MT1E GPAT3 FUT8 UBE2H GPX2 PRSS23 FKBP10 SYTL4 CRTAP TSKU PPP1R1C TRMT112 CDC50A CNBP ATP5ME PDIA3 PCBP2 TMEM160 HNRNPC ITGB1 VCAN NAMPT IFNGR1 TSPAN14 GADD45A SUMF2 PPDPF CSDE1 TLE2 PRKCSH CSF3R MFGE8 HEPH AEBP1 LAMA1 ALDH1A3 AKR1B10 COTL1 DGUOK TCEAL9 NRG1 TRAM2 AKR1C2 AOX1 INPP5F MMP24OS TMEM258 ATP1B1 WSB1 YBX3 SLC27A2 TUBB2B NICOL1 UBE2E3 NR6A1 RASSF10 PRDX1 NEU1 RNASE1 DHCR24 RHOA NUCB1 RHOC TTC3 BAMBI TMEM97 UGCG UGT1A1 TIMP2 APP LITAF NDUFA3 DAG1 PLEKHH1 FSCN1 CD9 TNFRSF21 CD99 TSC22D1 BBLN SQSTM1 WFDC2 ZFAND5 LY6E SH3BGRL3 ART5 TOMM7 RCN1 MAGED1 SEPTIN9 CD81 WDR86 APLP2 NBDY PDIA6 GJA1 SLC39A7 RAB8B SLC12A7 ALDH1A1 GDE1 CTSL GUCA1A GDF15 CALU UBL5 HCFC1R1 G6PD CLDN3 CYP1B1 P4HB CD46 TXNRD1 HNRNPH1 COL6A1 NTN1 IGFBP3 ARF1 JUND VAT1 ATP6V0B CXCL16 MASP1 LGI2 EPAS1 ENO2 CTNNB1 S100A6 MEGF6 CST3 TMEM106B CD24 PPM1K BSG CLDN4 MEF2C SETD5 ZNF703 CAMK2D CYP2A6 LAMC1 BASP1 DAD1 QSOX1 ARF4 RAB15 SEMA6D CSKMT ANXA5 PAH NCBP2 NBEAL2 GGT1 SEMA3B RIPOR2 DNM1 ITM2C POR ELOB PLCXD1 RHOBTB3 TMED9 YIPF2 PLD3 CLU DUSP5 MBOAT7 PET100 RNF19A ARL4C ADAMTS7 METRNL SLC44A1 LMTK3 LIN28A LIFR APOA4 OST4 BBS9 ZFP36L1 PNISR MMP14 MDK C1QTNF12 NPC2 SYTL5 FKBP11 SPINT1 GPCPD1 CSTB GPRC5A AP2B1 DYNLT3 REEP2 MVD SOX15 CHPF EIF5A FSTL1 H1-10 OSTC TMEM108 SEC61G FBLN1 PTMA PDIA4 SLC7A7 CD3D IFI27L2 SEZ6L2 TMEM256 GXYLT2 HSP90B1 A1BG HMGN1 SPTLC3 SLC47A1 KRT10 LAMTOR5 UFM1 COL4A2 ABCA7 FABP3 SCNN1A BZW1 AGRN ID3 TSPAN13 MORF4L1 PLAAT3 KDELR1 THSD7A AXL GADD45G SPON2 PSAP FDFT1 CHP1 BAX ROMO1 SREBF2 CNN3 PGD PXDN GNRH2 HABP2 ARHGAP5 CCN2 YAP1 LPP CYB5A MMP24 IFI16 LAPTM4A CDX2 ITGAE SERINC5 SPINT2 PRSS8 PTPRF ARHGDIB ASPH NDRG1 GANAB IRF2BPL CYP2S1 NFE2L2 MT1X RNF145 TMA7 FAAP20 SLC20A1 GPRC5C SMPDL3A LGALS1 CD52 GNAS SPRING1 SERPINH1 TLE5 UPP1 CSNK1A1 AKR1C1 COL6A2 ODC1 STX3 CCNI GLUL MSX2 PARM1 SELENOW SCD FOS ANO1 BCL2L1 CRABP2 TRIM71 ID4 DEFB1
Column: EMS151900-supplement-Extended_Data_Figure_7_Source_Data.xlsx-D23_CAR-Logfold_change_threshold_1_0_1

Genes (464): NDRG1 CDK14 PPM1L SERINC5 CITED2 C2orf72 HP P3H2 TFF3 SORL1 PFKFB4 ACSL3 PAK2 SDR16C5 TRABD2B TMEM61 IGFBP4 GALNT1 AHR CPM MAB21L4 CYP4V2 TMEM181 SORT1 GCKR ADAM28 MXRA7 TF IL1R1 SLC29A4 SCARB2 CYGB FAM3B SERPINA3 ST6GAL1 PPP1R3C ITGB1 ALDOC ACSL4 HMGCS2 TMC5 WNK1 KCND3 SASH1 PTN SERPING1 GRHL1 MGAT4A HIF1A TAB3 PDIA4 NR0B2 PCSK9 GPX3 CPT1A LIMCH1 C1orf115 TMCC1 RNF144B PAG1 ARL4C ONECUT1 NHERF1 LEAP2 VEGFA EGLN1 IRF1 MT2A SLC31A2 KRT23 BMAL1 NEBL EPO PIK3AP1 RUNX1 GDE1 TOX3 PLEKHA2 WNT4 MSMB COBLL1 PANK1 ATOSA MT-ATP6 DEFB1 AGXT CEBPD GCNT1 RNASET2 IRF2BP2 MAGI1 VSIG10 ERICH5 IGSF3 SERPINF2 HSD17B2 MAPK6 CLIC5 MT-ND6 UGT1A1 CANX SMOC1 CFB PLG MAML3 MT-ATP8 NPAS2 NFIC GC SDC2 WDR26 LRG1 CPEB4 IL13RA1 DBP CPB2 SERPINA5 PPP2R1B STC1 PREPL TGFBR2 ZDHHC21 FURIN OSBPL9 MPZL3 RETREG1 MT-ND5 LEPROT PTGER4 ARID5B GBA1 DDX17 PHKG1 LAMC2 ACKR2 KCNJ3 AFMID MT-CYB SOCS3 ACADSB SCARB1 PRR15L CLDN1 CCL20 PNPLA3 MT-ND1 C2 ROMO1 NFE2L1 SNTB1 ALDH4A1 CDK5RAP2 TMCO1 SLC12A2 SH2D4A WSB1 HILPDA DPYD OST4 ENPP4 PHACTR2 GJB3 SRP9 ALB IDH1 ACSL1 ELL2 CYP3A5 MYLK RIN2 CLMN ITIH3 GSDME GSPT2 A2M NR1D1 SERINC2 ACACB SLC10A7 MTHFS ANAPC16 SYAP1 CDC50A APP OLFML3 DNER UBE2H SEMA6D SPP2 KCNS3 CNN3 SYNGR1 SLC40A1 SDF4 GBP3 SAA4 LASP1 CYP3A7 SHISA9 IL6ST SORBS2 ALCAM MLLT3 PAM SERPINA10 SHC1 TMEM45A MBL2 TMED2 C5 GPC6 GGCX SUMF2 SELENOM SLC2A2 PROX1 TNFSF10 ZHX2 ATF7IP2 CTSH STXBP4 MBNL3 ZDHHC20 SLC38A3 APOB PLAGL1 PANX2 CPD ARG1 ALAS1 SEL1L FGB CFH RAB26 TAPBP SAA2 C1QTNF1 CLGN NPEPPS OPN3 IRS2 VPS41 AGAP1 SRPX2 PNRC1 PLEKHA1 AGT NR1D2 SOD2 ENPP1 GLIS3 CXXC5 NTN4 SNX18 C1R SLC48A1 TZMP1 TRIM22 ENPP5 CXCL2 GLDC MAP7D3 ACOX1 S100A9 LGMN MIDN CAT APOH RNF152 FAM89A MAL2 SLC22A9 LIPH EFR3A IP6K3 OXT ATP5ME TSPAN6 CYP2J2 MAT1A KLKB1 RRM2B COL27A1 HSPB8 TGFBI SLC7A8 SLC20A1 B4GALT1 GPAM ZNF395 BHMT CIAO2A G6PC1 ITM2B TPP1 CD164 FADS2 SMARCA1 CRISPLD1 PRSS22 CHMP1B MT-CO3 SLC30A1 PET100 ZMIZ2 BAAT CALR PLCB1 C3 POGK CCND1 HMGN3 TTC9 CRIM1 SLC46A3 MEGF9 RANBP6 SFT2D2 PTPRD ZNF385A RYBP QSOX1 SYT7 CTNNB1 SGK1 ABLIM3 CRYAB FGA MT-ND3 LPCAT1 ANTXR2 MYCN TLCD2 BTG1 KTN1 ATF5 BCAM SVIP DHCR24 PALM3 NEDD9 HIGD1A NCKAP5 XBP1 GPRC5A ELF3 SLC38A4 MAN1A1 RDX GTF2I HOPX SLC39A8 ITGA1 SLC19A3 CNTN3 FXYD3 DAAM1 PTP4A1 SLC1A3 STOM DIPK2A DGAT2 PSAPL1 B3GNT5 PLXNC1 ACSF2 ERRFI1 SLPI SHROOM1 CAST MAP3K8 ERO1A GAS6 PCSK6 NFKBIZ TGM2 GRAMD2B YPEL2 UQCR11 TACSTD2 SDC1 DUOX2 NDUFB1 SH3PXD2A GLUD1 COX14 PIAS1 SLC16A7 CDO1 H6PD STAT3 BCL6 INSIG2 GPR160 PARM1 GADD45G TMEM176A COL4A5 NR1H4 LOXL4 MRC1 ERP27 ADAM19 TNRC6B PPP3CA SLC34A2 CTSD APCS MSRB1 RGS2 LBP CDS1 CDKN1A DSEL CD47 VGLL3 PGRMC2 MBNL2 TMA7 TMEM45B PEBP1 CD82 TCEA3 ABHD17C PVR IGFBP1 SPATS2L VMP1 PGPEP1 FAM110A ITIH1 SEMA4G C1S MT-ND4L MT-ND2 DUSP6 TMPRSS2 CP FGF11 DST ABCC3 MYO1B RIC8B CYP39A1 PSTPIP2 UQCRQ ADAM10 HOOK1 SMAD5 EPAS1 ARLN KLB PDCD4 NCOA4 SERPINA11 NMT2 HEBP2 ERLEC1 SOX9 NPTN ALKAL1 LYRM9 SLC45A4 CMTM6
Column: EMS151900-supplement-Extended_Data_Figure_7_Source_Data.xlsx-D23_RORC-Logfold_change_threshold_1_0_1

Genes (23): MAMDC2 COL8A1 CXCL5 MPP4 ARHGAP40 ZNF488 CHST2 MT1M KRTAP2-3 ALB SPRR2A NCAM1 MT1B FAM25G LPO DERL3 CDH13 ARHGAP20 PTGS2 EVA1A RASGRP1 SCEL FGF19
Column: EMS151900-supplement-Extended_Data_Figure_7_Source_Data.xlsx-D23_FXR-Logfold_change_threshold_1_0

Genes (11): P2RX5 TENM2 MT1B PSRC1 KIF18A COL8A1 KIF11 CALCB ADPRHL1 DAW1 UHRF1
Column: EMS151900-supplement-Extended_Data_Figure_7_Source_Data.xlsx-D23_RXRA-Logfold_change_threshold_1_0

Genes (21): IGSF3 CTNNB1 DHCR24 ABCC3 SLC39A14 VWA1 NNMT LEAP2 CTSD NHERF1 CSTB PPP3CA GADD45B SPSB1 DGAT2 STOM GALNT1 C3 IGFBP4 FGF2 HP
Column: EMS151900-supplement-Extended_Data_Figure_7_Source_Data.xlsx-D23_ATF5-Logfold_change_threshold_1_0

Genes (50): TRIB3 MT-CYB JUN SORBS2 RBCK1 MFAP3L PARP9 SERPIND1 AGT DNAJB9 SLC7A2 SERPINA5 PARP14 GLCE EGR2 TP53INP1 DDIT4 MT-ATP6 PFKFB3 MTHFS FURIN AJUBA LARP6 HSPA8 MARVELD3 SPINK1 ATF3 HLA-B FLRT2 AGPAT2 FGB CGA DNAJA1 C5orf24 ABCC6 PRSS2 APOC3 APOB NDST1 CLGN MT-ND2 GPC6 INHBE SNTB1 CBX4 IL6ST EGR1 IGFBP1 FOS MAT1A
Column: EMS151900-supplement-Extended_Data_Figure_7_Source_Data.xlsx-D23_ATF5-Logfold_change_threshold_1_0_1

Genes (99): H1-10 SPINK1 RPS29 RPL39 RPS13 PFN1 SEC61G RPS3 RPS18 RPL36 RPS19 BRI3 BEX3 RPS4X RPL37A ERH NPW RPL18A RPLP2 RPL12 TMEM258 LAPTM4B RPL23 TIMM13 RPS28 RPS15A MAP2K2 FABP5 RPL23A RPL21 OSTC ODC1 RPL3 RPL36A ATP5MK RPL8 RPL15 SNRPN SRSF9 RPS14 RPS27A FST RPL41 DUSP9 RPS8 RPL7 HMGN1 PHPT1 RPL13 POLR2L LDHB TMSB10 RPL35 RPL32 SPATS2L RPS5 RPS23 SRM GLRX5 RPL10 TCEAL8 RPL26 TCEAL9 RPL22L1 RPS15 RPS24 ATP5MJ RPS27 OST4 NT5DC2 RPS6 COTL1 SEC61B YBX1 RPS2 EIF5A PEG10 MARCKSL1 RNF7 RAC1 BEX1 BTF3 RPS10 RPL34 KRT10 RPS26 MZT2B DYNLL1 S100A11 RPL6 RPL28 TMSB4X RPL35A NPM1 MARCKS RPL10A S100A13 RPL27A RPL13A
Column: EMS151900-supplement-Figure_1_Source_Data.xlsx-Hepatocyte_stage-specific_DEG-Global_stage-specific_DEG_analyses

Genes (96): H2AJ ODC1 MT-CO1 RPL10A BEX1 MT-CYB RPL10 TPT1 MT1F GSN RPS23 COTL1 RPLP0 MT-ND4 MT1H S100A10 RPS4X APOM SCD MT-CO3 MT-CO2 FAM3B FADS2 RPS3 SERPINA5 DLK1 RACK1 RPL27A AFP RPS14 EEF1A1 CALR MT1G RPL15 EEF2 AHSG PABPC1 RPS2 MT1M RPL29 GNAS RPL4 SERPINA6 MT2A RPL30 RPL7 APOE MT-ATP6 LGALS2 ITIH1 RPL8 RPS5 FADS1 DUSP9 RPS3A MT1E RPL18 MT-ND2 NAP1L1 RPL18A AMN GSTP1 HMGCS1 RPS27A RPL28 RPS6 MSMO1 EEF1B2 RPS12 TMEM97 RPS24 RBP1 ACSL4 APOA2 RPS17 RPL31 GPC3 FDFT1 RPL7A RPS8 NACA RPSA YBX1 GAPDH BTF3 MT-ND1 ACTG1 RPL13A IGF2 CYBA HSPA8 RPS7 MDK RPL9 MT-ND5 RPL5
Column: EMS151900-supplement-Figure_1_Source_Data.xlsx-Hepatocyte_stage-specific_DEG-Unnamed_5

Genes (99): ADH1A SERPINC1 AMBP FOS SERPINA11 ALDOB SERPINF2 HLA-A GPC3 GC MT1G PRDX2 PLG SLC22A9 SERPINA4 VTN AHSG PRDX1 TMEM176B F2 PF4 F10 HSPB1 ACAT2 HSPA1A GSN SERPINF1 GALK1 C2 ITIH1 KRT8 CD63 EBP GSTP1 DLK1 LMAN2 PHYH ASGR2 MGST3 CYP3A7 SERPINA5 PHGDH CFHR1 PPIB S100A6 F12 ACAA1 ADH5 HLA-C PRAP1 GSTA1 MT1H MT-ND2 DHRS7 MST1 APOM AFP APOH UBC APOA1 RBP4 FDPS DHCR7 A1BG MAGED2 ITIH2 SLC39A5 KNG1 H2AJ TM7SF2 LIPC BCAM ALB SOAT2 FAM178B TMEM176A ARSL HSD17B2 MT1E SERPIND1 CLU HSPA1B AGT GGH TECR BLVRB ITM2B RHOC TFR2 TM4SF5 MT1F ECH1 SERPINA6 ATP5F1B DONSON S100A4 UROD FABP1 UBB
Column: EMS151900-supplement-Figure_1_Source_Data.xlsx-Hepatocyte_stage-specific_DEG-Unnamed_10

Genes (96): MT1G TGFBI TMEM123 DLK1 SPP2 TFR2 GPC3 GLS2 AMBP MGST3 AGT ATF5 F2 SLCO1B1 MT1H MT1E ARG1 A2M FAM178B SELENOP S100A6 RPS4Y1 KNG1 TM4SF5 ALDOB ITIH1 FXYD1 GSN AGPAT2 C2 SMIM1 GSTA1 CFHR1 SERPINC1 CLU GC SERPIND1 PRAP1 AFP SERPINA4 APOB AHSG LEPR MT1F C5 APOA1 PTP4A1 FABP1 VCAM1 ITIH3 ALB SLC7A2 AKR1C1 DST HMGCS2 TM7SF2 OAT FGG PLG PHYH HAL IGFBP1 TMEM176B ITIH2 IGF2 CYP4A11 EIF1AY MT1M DHRS7 CFH CD63 CYP3A7 SLC38A4 ACSL4 F13B TMEM176A SLC51A SDSL CPS1 FGB PLIN2 ANGPTL3 HSPA1A TM4SF4 S100A4 NUPR1 A1BG GOT1 PEG3 ECH1 MT1HL1 VTN LIPC APOH MT2A FGA
Column: EMS151900-supplement-Figure_1_Source_Data.xlsx-Hepatocyte_stage-specific_DEG-Unnamed_15

Genes (92): C9 SLC22A1 NFIA CES1 MAT1A PRG4 NNMT AKR1C4 AR UGT2B15 SAA2 FGL1 AZGP1 F9 APOA5 LBP ABCC9 CYP8B1 GPT DEFB1 NAMPT C3 CYP2A6 TSKU SLPI HSD11B1 FMO3 UGT1A1 AFM APOL1 GPX2 SLC10A1 THRSP PCK1 ADH1C CYP2E1 IGF1 C1R SAA4 CYP2D6 C6 CHRDL2 ACSM2B TTC36 GNMT HSD17B13 SAA1 ADH1B ABHD2 ACSL1 ANO1 C8G CYP2C8 NFIC BAAT CYP2C18 MT-ATP8 AQP9 LRG1 RDH16 ORM2 CES2 HPGD ACSM2A PON1 AOX1 SDS HP ACSM5 ABCC3 CYP3A4 CYP2B6 AKR7A3 ORM1 FKBP5 HSD17B6 APCS CCL16 GLYAT MFSD2A CYP2C9 HAO1 APOF CFH C1S CXCL2 UGT2B7 CRP KLF9 HAO2 C4BPA TAT
Column: EMS151900-supplement-Figure_1_Source_Data.xlsx-Hepatocyte_stage-specific_DEG-Unnamed_20

Genes (49): METRN XRRA1 PGC FBXL6 MAP2K2 S100P NPTX2 SPRY1 KLF2 SGIP1 CTU1 TRNP1 SLC6A19 LFNG ALOX5AP RDH12 NHERF2 MROH8 CDK2AP1 FABP2 BAIAP2L2 BEX5 CITED4 SPTY2D1 CRYBB2 UGT2B7 F8A1 PRSS2 ADAD2 BASP1 TMC4 SOX18 S100A9 TNNI2 SRARP SPINK4 MYCN FRAT2 OLFM2 EFHD2 CCZ1 FCF1 TRIM61 NME2 HAMP UCHL1 ZNF124 FRAT1 HTRA3
Column: EMS151900-supplement-Figure_1_Source_Data.xlsx-Hepatocyte_pairwise_DEG-Local_pairwise_DEG_analyses

Genes (104): ANK1 C1R RFESD PF4 MT1HL1 HSPA6 BTG2 LPA IL32 SLC51A FOS SPTA1 DONSON ADH4 GSTT2B GYPE TAL1 SLC25A37 PRAP1 DIO1 ZFP36 CYP4A11 FETUB APOA4 CFI CFB PCK1 GC NR1I3 LARGE2 S100A4 KCNJ8 C3 GATA1 GLS2 PPBP TUBB6 BEST1 ACVR2B G6PC1 GFI1B HSPA1B CNRIP1 BAAT CDHR5 UGT2B10 UROC1 GSTA1 LECT2 SLC38A5 PHKG1 FMO1 BHLHE40 EPOR MBOAT2 ACOT1 LYL1 TFRC SLC6A12 GSTA2 ADD2 ENPP7 BBOX1 PYROXD2 HSPA1A PPP1R15A RGCC ACSL5 CLEC4M NFE2 SLCO1B1 ASPG TCP10L BHMT SLC22A7 FECH FAM178B SLCO1B3 TRIM8 KCNH2 SERPINI1 SLC2A1 FMO5 CAPG FBXO2 LXN HK1 ERMAP HGFAC CYP3A7-CYP3A51P DNAJA4 CCND3 MLLT3 GABRE PIM1 CCZ1B MT1B SLC1A2 PRDM6 KLKB1 CYP4F12 DUSP1 ICAM4 RHBG
Column: EMS151900-supplement-Figure_1_Source_Data.xlsx-Hepatocyte_pairwise_DEG-Unnamed_6

Paper: PMC7617064 (part 6 of 20)
